Paper: PMC2667563
Gene lists read by software from the paper's tables and supplementary files (Rummagene). Names were converted to human gene symbols, whatever the organism studied; row order is not kept.

Column: v1.xml-Table_1-Gene
Genes (11): APEX1, BICRA, ERCC1, ERCC2, ERCC5, MGMT, OGG1, PARP1, PRKDC, RAD23B, XRCC1
